Paper: PMC9922290
Gene lists read by software from the paper's tables and supplementary files (Rummagene). Names were converted to human gene symbols, whatever the organism studied; row order is not kept.

Column: 41467_2023_36462_MOESM11_ESM.xlsx-Supplementary_Data_8-Supplementary_Data_8_Significant_mutation-to-protein_associations_in_each_subtype_P_Fisher_s_exact_test
Caption: 7. The top mutated genes showed clear distinctions among these three subtypes (Supplementary Fig. **8**)  Supplementary Data 8
Genes (250): COG7, ANTXR1, DTX3, PRKG1, CCHCR1, KEL, CHMP2B, MUC15, DOK5, INSC, HMGXB3, POTEE, EPM2A, ENPEP, CAMSAP3, AIDA, NAV2, COL2A1, NANOGP8, DNAJC5G, GRID2, RAB11FIP3, PXDN, PRSS12, CPED1, ADRA1D, CDHR2, SAT2, PPP5C, DPP10, BPI, RIPK1, OR1D4, ELMO1, AXDND1, RBM41, TMEM225, DAAM2, ESRRG, POSTN, ANKRD42, MYBPC3, KLRB1, BCO2, CCDC8, CLCNKA, DHX35, RASD2, DOP1A, ARHGAP8, SLC9B1, UGGT2, MTRF1, WIZ, MELTF, TLR9, LEPR, GORASP1, COL14A1, SLC9A6, DSCC1, DENND1B, DIDO1, MAPK14, NOTCH3, VPS13C, VPS54, AJM1, HNRNPR, ADAM22, RASSF8, ADCY5, NEDD9, THSD7A, COL4A4, GREB1, PTPN23, SAMD3, HERC2, CCNA1, MUC19, COL19A1, WDR26, PALD1, KLF12, ATP5MG, FAT3, SLC12A6, TP53, RNF112, CLN6, CACNA1F, DTNA, TAF1, DPP7, ITGA2B, SPTA1, LRWD1, MARK1, NUP98, TRIM6, MRS2, LHX9, AIRIM, SLITRK1, KAT2A, SACK1H, ZFHX4, MAD1L1, COL13A1, SORCS3, TUBG2, REG3A, VARS2, ZNF721, A2ML1, KCNQ5, PPME1, COL5A1, GUCY1A2, CPB1, USH2A, HELZ2, TUBB3, MAP7, TBX22, TRPC4, PTPRB, KREMEN2, ACSM2A, FCGR3A, ZNF691, CALCRL, THUMPD1, LAS1L, CARMIL2, BCORL1, STAB2, ZDHHC21, OSMR, FGF18, ANKRD36C, SON, LGALS9, NLRP11, LILRB3, TRPC6, ZNF385B, GART, AMPH, SGCD, DAAM1, RDX, COL24A1, USP7, PTX4, MAGED2, ABI3BP, MYOF, WDR46, CIITA, CPO, KCNH2, COLGALT1, B4GALNT1, USP4, BEX3, MROH2B, NCOR1, GFRA1, SUPV3L1, PAX8, SLC51A, ALPI, NCAPH2, OR4C5, SUN1, SNAI2, PHIP, ATXN2L, OVGP1, RIN1, SNURF, PREX2, ALMS1, PDGFC, XRN2, ZFC3H1, ZBTB5, RGS6, SPTBN2, USP9X, DSC1, TXLNG, FBXO31, SUPT3H, EPS8L3, MTHFD1L, NRK, RRP12, MACF1, MAG, SETD1B, DLG2, SLC35E3, U2SURP, RAD9A, SDSL, NAT14, SVEP1, DST, TMTC4, SDK1, PTPRQ, SMAD4, ASMTL, MARK4, SPN, ZNF595, NR1H3, GALNS, ST3GAL3, MIS18A, RPLP1, RPS6KA6, ADAMTS3, TRIP11, OR4X1, CYFIP1, ORC2, DACT3, NOS3, ZNF99, CSMD2, RB1, ZDHHC12, PTP4A3, STK38L, NAA16, SLIT2, EXOSC4, CACNA1S, ZNF831, HIP1R, TAS2R13, NCKAP1, ZZEF1, LACTBL1, ARID2, REEP6

Column: 41467_2023_36462_MOESM7_ESM.xlsx-Supplementary_Data_4-Unnamed_1
Caption: 2c. For example, the “apical junction” hallmark gene set was remarkably upregulated (P = 2.**4**)  Supplementary Data 4
Genes (252): EDNRB, ACACB, DHFR, PFKFB3, EP300, PIK3CD, ICAM1, DPP4, TRPV2, PYGM, NOTCH1, CSK, CA4, KCNQ1, ARFGAP1, HDAC10, ADCY5, CA2, ABL1, CHD1, HPGDS, TGFBR2, MAOA, CDK5, RPL19, FAAH, MMP19, RASAL1, NDUFC2, IDO1, CYP3A5, PDK2, RRM1, TOP1, PLAUR, POLE, TOP2A, PRKDC, PDGFRA, DNMT1, TUBB, CDK1, CYP2C18, ESRRG, CDA, EPHB2, CCNB1, PSMB9, NNMT, BCL2L1, SLC19A3, PTGS1, SMS, DCN, MMP9, CDK4, DBH, ITGB2, RRM2, RPS6KB1, SCN7A, ACHE, GPT, KLF5, CDK17, ACAT1, MMP1, RXRB, GGCX, MMP8, NCSTN, EPHB3, TLR7, SCARB1, CTSL, PSMB10, FPR1, HSP90AB1, ELANE, FPGS, MAP1A, MMP7, CYP2C8, AHR, KDM6A, HDAC2, NDC80, POLA1, TBXAS1, SLC7A11, POLE2, ADAM28, CTSK, CETP, FGFR3, HDAC8, TGFB1, PPIF, GJA1, SIRT3, TUBB3, TACC3, COL1A1, ADA, AKR1C1, TUBB2B, XPO1, PDK1, PDE4D, RAF1, CKM, HDAC1, MAPK7, CACNA2D2, TUBA8, PTGDR2, CTSB, LAP3, HSP90AA1, SLC9A1, UCKL1, OXCT1, TTK, APH1A, IGF1R, LIMK1, STK4, CXCR2, CA12, PICK1, SIRT1, AQP1, AHCY, AOC3, CA3, MMP11, CDK2, PPID, RIPK2, GJB1, PRKCQ, DCLK1, ERBB2, ATP1A4, GALE, ABCB11, MMP2, ANO1, ATP1B3, LYN, BTK, ABCG2, TRIO, XDH, WEE1, SLC5A1, POLD1, PKD2, PARP2, MMP12, PTPN1, MST1R, PARP1, MT-ND1, AURKA, G6PD, EHMT1, GLS, CXCL8, LDHB, CASP1, TUBB6, FGR, PTGS2, POLE3, TASP1, TP53, ABAT, ATP4A, INPP5D, SGK2, CCR2, HNF4A, IMPDH2, BAX, CKB, KIT, SLC12A2, HCK, CRBN, CHEK2, CA9, SDHD, NT5C2, KDM3A, CXCR1, ANPEP, TUBB4A, NPM1, MAP4K2, MCL1, KCNK1, BCL2L2, NOS1, CKMT2, MMP14, STAT3, CTSD, MELK, RNASE1, ACVR1C, DDR2, CTSG, EZH2, LPAR1, PDE3A, HDAC3, F2R, PSEN1, SCD, PDGFRB, ATP1A3, SLC18A2, MPO, SELL, PRKAG2, GJB2, APP, DLD, MAOB, CCR1, GPT2, HMGCS1, PRKAA2, NAMPT, GAMT, VCAM1, TYMP, DCK, BCHE, ACAN, CCKAR, NQO1, POLA2, NFKB2, F7, CACNA2D1, PRKCE, CDK7, DAPK3, LDHA, ALOX5

Column: 41467_2023_36462_MOESM15_ESM.xlsx-Supplementary_Data_12-Supplementary_12_Correlations_between_known_kinase-phosphosubstrate_pairs_P_Spearman_s_rank_correlation_test
Caption: the kinase-phosphosubstrate regulatory networks in three AEG proteomic subtypes (Fig. 7d–f and Supplementary Data **12**)  Supplementary Data 12
Genes (26): EGFR, INSR, PRKDC, RPS6KA1, CHEK2, MAPK3, CSNK2A1, PLK1, ATR, CDK9, PRKCE, CDK2, PRKACA, CDK1, AURKB, MAPK1, MAPK8, ATM, IKBKB, CAMK1, CDK6, AURKA, CAMK2A, PRKCZ, CDK7, CDK4

Column: 41467_2023_36462_MOESM10_ESM.xlsx-Supplementary_Data_7-Supplementary_Data_7_Subtype-specific_mutation_genes_P_Fisher_s_exact_test
Caption: for age and Siewert type. The S-I subtype was significantly associated with older age (**7**)  Supplementary Data 7
Genes (251): DAAM2, GRID2, GREB1, ANTXR1, MYBPC3, ADAMTS3, SVEP1, COL13A1, PTPRQ, CPED1, ZNF691, LGALS9, EPM2A, PTP4A3, CLN6, OSMR, MROH2B, NUP98, ZBTB5, GALNS, LACTBL1, SLC9A6, SACK1H, ALPI, COG7, FCGR3A, CALCRL, TP53, TRIM6, CAMSAP3, THSD7A, PRKG1, PTX4, SDSL, SETD1B, DNAJC5G, NAV2, DENND1B, TRPC4, SLIT2, CDHR2, RNF112, DTNA, ZDHHC21, GART, AJM1, ANKRD36C, DSC1, VARS2, TAS2R13, KLF12, MARK4, DOP1A, REG3A, ACSM2A, CCHCR1, GORASP1, ZNF831, CCDC8, TUBG2, SLC51A, CACNA1F, A2ML1, RASSF8, USP4, SUN1, SLITRK1, SORCS3, KCNQ5, NR1H3, CACNA1S, ELMO1, NLRP11, AMPH, ITGA2B, HELZ2, ALMS1, MYOF, BCO2, AIRIM, EPS8L3, RPS6KA6, MAP7, RAB11FIP3, PPME1, SON, PXDN, CCNA1, DPP10, FAT3, USH2A, RGS6, PREX2, CPB1, ZDHHC12, SLC9B1, U2SURP, SGCD, COL14A1, POSTN, RBM41, ZNF385B, SEPTIN12, ANKRD42, VPS54, COL19A1, KLRB1, TAF1, DPP7, PTPRB, ADCY5, BCORL1, ZFC3H1, MRS2, MAG, RDX, WIZ, ADAM22, TBX22, TMEM225, KREMEN2, OR4C5, MAGED2, WDR46, SUPV3L1, ZNF595, SNAI2, COLGALT1, LAS1L, DOK5, COL2A1, AIDA, SAMD3, NANOGP8, SLC35E3, MTRF1, WDR26, PALD1, XRN2, MAPK14, PHIP, B4GALNT1, HNRNPR, CYFIP1, ATP5MG, COL4A4, ESRRG, MUC15, RASD2, USP9X, DAAM1, ENPEP, HIP1R, RIN1, SPN, SMAD4, TRPC6, HMGXB3, USP7, ORC2, LRWD1, PAX8, NOTCH3, POTEE, TXLNG, AXDND1, HERC2, LILRB3, PPP5C, FGF18, STK38L, RAD9A, SLC12A6, DST, TRIP11, PRSS12, KEL, MAD1L1, ZNF99, KAT2A, CSMD2, EXOSC4, COL24A1, ATXN2L, STAB2, INSC, CLCNKA, RRP12, MARK1, FBXO31, CIITA, DTX3, OVGP1, THUMPD1, COL5A1, ABI3BP, RIPK1, SNURF, NOS3, DLG2, TLR9, DIDO1, ARID2, SPTBN2, PTPN23, UGGT2, MACF1, NCAPH2, ASMTL, BEX3, LEPR, DACT3, SDK1, MTHFD1L, DHX35, DSCC1, ST3GAL3, ADRA1D, NAT14, GUCY1A2, ZZEF1, TUBB3, NRK, PDGFC, LHX9, MUC19, RPLP1, OR4X1, BPI, GFRA1, RB1, NCKAP1, SAT2, SPTA1, TMTC4, MIS18A, NEDD9, CHMP2B, ZFHX4, MELTF, CPO, CARMIL2, REEP6, OR1D4, NAA16, NCOR1, KCNH2, ZNF721, SUPT3H, ARHGAP8, VPS13C

Column: 41467_2023_36462_MOESM20_ESM.xlsx-Fig_2f-Unnamed_1
Genes (43): APP, NOTCH1, DDX17, ITGAM, STAT3, PTGS2, DHX15, RRM1, HNRNPA1, FBL, EIF4A3, TBP, EZH2, STAT1, CXCL8, CDKN2A, RUVBL1, FN1, SIRT1, PCNA, CDK1, BCL2L1, TOP2A, SRSF1, SNRPG, SUMO1, GTPBP4, CDK2, HNRNPC, HSP90AA1, HDAC1, DDX5, MMP9, CCNB1, EP300, ERBB2, NUCLEOLIN, XPO1, EFTUD2, HSP90AB1, GMPS, TP53, CD4

Column: 41467_2023_36462_MOESM20_ESM.xlsx-Fig_3g-Unnamed_1
Genes (12): SFRP4, LIN37, KIAA1143, IGFBP6, PPBP, CD3D, ATP7B, ABLIM2, PKD2, BRF1, CCN2, FBXO44

Column: 41467_2023_36462_MOESM20_ESM.xlsx-Fig_5d-f-Fig_5d_Somatic_interactions_of_the_top_mutated_genes_in_the_S-I_P_Fisher_s_exact_test
Genes (8): IGSF3, HYDIN, ANKRD36C, HMCN1, CSMD1, TP53, FAT4, PCLO

Column: 41467_2023_36462_MOESM20_ESM.xlsx-Fig_5d-f-Unnamed_1
Genes (6): TTN, MUC19, ARID1A, FAT3, IGSF3, ANKRD36C

Column: 41467_2023_36462_MOESM20_ESM.xlsx-Fig_5d-f-Fig_5d_Somatic_interactions_of_the_top_mutated_genes_in_the_S-II_P_Fisher_s_exact_test
Genes (7): MUC4, RYR2, BCL11A, CPS1, FAT3, CPED1, TRPC4

Column: 41467_2023_36462_MOESM20_ESM.xlsx-Fig_5d-f-Unnamed_7
Genes (6): FLG2, ANKRD20A1, MUC4, USH2A, SVEP1, ARID1A

Column: 41467_2023_36462_MOESM20_ESM.xlsx-Fig_5d-f-Fig_5d_Somatic_interactions_of_the_top_mutated_genes_in_the_S-III_P_Fisher_s_exact_test
Genes (7): PIK3CA, FAT4, RYR2, OTOGL, PRKDC, BCORL1, OBSCN

Column: 41467_2023_36462_MOESM20_ESM.xlsx-Fig_5d-f-Unnamed_15
Genes (6): PRKDC, CSMD1, ARID1A, DNAH11, TTN, FLG2

Column: 41467_2023_36462_MOESM20_ESM.xlsx-Fig_6f-Fig_6f_The_differential_significance_of_the_protein_expression_of_immune_checkpoints_across_the_three_AEG_subtypes
Genes (19): CD276, PVR, PLEC, CD200, IDO1, HLA-DRB1, VSIR, VTCN1, CD274, CD40, TNFSF14, ICOSLG, TNFRSF14, LAIR1, TNFRSF4, LGALS3, CD27, CD70, CEACAM1

Column: 41467_2023_36462_MOESM20_ESM.xlsx-Fig_7c-Fig_7c_Kinase_enrichment_of_differentially_phosphorylated_sites_in_each_AEG_tumor_subtype
Genes (124): DYRK3, PAK4, IKBKB, AKT1, CAMK4, PRKG2, PDK3, MTOR, EPHB2, ROCK1, PDK2, EGFR, PRKCI, AKT2, PLK1, PRKCZ, MELK, DAPK3, CDC7, MAPK3, CLK2, CDK2, CHUK, LYN, CDK20, MOK, CDK5, WNK4, RPS6KA1, CAMK2A, PRKCA, CSNK2A1, MAPK12, PLK4, PDK1, HIPK2, PLK3, PRKCB, PAK1, YES1, LMTK2, NLK, GSK3B, AURKB, BRAF, NEK9, ROCK2, CDK3, PDGFRB, PRKD1, MET, PRKAA2, PKD1, MAP2K4, RPS6KB1, CHEK2, TGFBR2, RPS6KA3, CAMK2D, CSNK2A2, NEK2, ERBB2, MAPK11, SRRM1, NEK1, ATR, PRKCE, EEF2K, MAPK1, MAP2K5, AKT3, PDK4, MAP2K1, MOS, PDPK1, CDK7, CDK6, MARK2, CSNK1A1, CAMK2G, ITK, STK3, MAP3K8, SRC, FGR, PTK2, CDK9, CDK1, MAPK8, ATM, AURKA, PRKG1, MAP3K7, CAMK1, PRKACA, PKMYT1, GSK3A, JAK2, UHMK1, INSR, WEE1, ABL1, CHEK1, GRK2, PRKCD, BTK, STK10, TEC, TXK, MAPK13, TTK, CLK1, MAPKAPK2, PAK2, CDK4, PLK2, SGK1, CILK1, LCK, FYN, RET, MAPK14, PRKAA1, PRKDC

Column: 41467_2023_36462_MOESM20_ESM.xlsx-Fig_7d-f-Fig_7d-f_Kinase-phosphosubstrate_regulatory_networks_in_tumors_of_the_S-I_d_S-II_e_and_S-III_f_subtypes
Genes (22): INSR, EGFR, MAPK3, MAPK1, PRKCE, ATM, CDK9, CDK7, AURKB, CDK1, CDK2, CDK4, PRKACA, ATR, RPS6KA1, CSNK2A1, MAPK8, PRKCZ, CDK6, CHEK2, AURKA, PLK1

Column: 41467_2023_36462_MOESM20_ESM.xlsx-Fig_7d-f-Unnamed_10
Genes (20): PRKDC, CDK2, CDK6, INSR, CDK7, CDK9, EGFR, MAPK3, CDK4, MAPK8, ATM, CAMK1, CAMK2A, ATR, CDK1, IKBKB, PLK1, AURKA, MAPK1, PRKACA
